Paper: PMC9873190 (part 3 of 6)
Source: Rummagene, which extracts columns of genes from supplementary tables. Genes are given as human symbols even where the study used another organism, and not in the table's order.

Column: pbio.3001688.s012.xlsx-mNP_v_SZ_12h-Phase_Shift
Genes (5): PEAK1, TBC1D24, CDK19, ZNF70, SLC12A8

Column: pbio.3001688.s012.xlsx-mNP_v_SZ_12h-Integer_Shift
Genes (7): MED31, MRPL21, ATP5MK, COX7A2, UBE2T, CCK, ZNF70

Column: pbio.3001688.s018.xlsx-FullNP-Unnamed_1
Caption: NLR identified 12 h rhythms and eigenvalue/pencil identified 12 h RCs (S3G Fig and **S7**)  Ingenuity Pathway Analyses.Ingenuity Pathway Analyses results for all groups. Each tab represents a different analysis.(XLSX)  Click here for additional data file
Genes (778): ZCCHC14, NUMB, RAN, CAMLG, MDP1, ROBO1, FMO5, NDUFAF2, UFC1, RARA, CPSF7, BHLHE40, PYURF, MED31, MRPL54, FAF2, HENMT1, JARID2, TMEM127, NDUFA9, TCP1, BEND3, PML, SUCLA2, MASP2, SF3A1, IGFBP5, PCDHA5, BACE1, C8orf48, UROS, NAV1, RBIS, PSMD10, DLGAP2, GID4, POLR2A, SERGEF, PARK7, PSMA5, DIDO1, CHST3, SPATA2, HIVEP1, CAPZA2, GLRX2, SYVN1, ZCCHC2, IGF1R, RFK, GIT2, PAG1, GPR75, TBR1, CORT, MICOS10, BAIAP3, GAN, AHNAK2, SNAPC5, MRTFB, USP30, C2CD2, SNX1, REV3L, ISCA1, YBX3, SRGAP3, CLASP1, TOP3A, MRPS17, GFM2, LYSET, MFHAS1, UCHL3, PLEKHA6, PTPRJ, MECP2, EEF1E1, COX7C, MRPL13, ZMYM3, PCDHGB2, TOMM7, NDST1, MED13L, TMEM231, ZNF592, ORC6, ACVR1B, RPTOR, AP2A2, CRTC3, COPS5, ZHX2, UBQLN2, JRK, MOAP1, CCNDBP1, AJAP1, ATP5MK, TMEM60, ULK1, TMEM14A, RBPMS, TRIAP1, SPECC1L, CAMK1G, ATF7, YTHDF1, PCMT1, TSHZ1, ELK1, NKIRAS1, MEGF9, KLF7, PITPNM2, SLC6A6, TAGLN3, EGF, DCAF5, CACYBP, ABCC8, AFF3, CBFA2T2, FDX2, PLCE1, MAST3, FHDC1, DENND3, SELENOW, KDM4B, UBE2R2, ZBTB39, SSH2, PRDX3, NAT10, EIF4A2, TUG1, CBL, GRIP1, NRXN3, POLDIP3, OPHN1, PLGRKT, LAMC1, RPS3A, TNPO2, SPRY1, GSTA4, CDC42BPB, SLC25A26, CMC2, DNAH9, HMG20A, KIF1A, COMMD8, MTA3, CTHRC1, SEC14L1, GALNT10, NEO1, IL18BP, NHSL3, SLC7A1, DPYSL2, MGAT5B, DNAJC19, NUDT2, GSTO1, NAP1L3, NDUFA6, KCNN3, SULF2, ADCY2, BLOC1S2, DIP2C, TMEM132E, COX14, TRIM9, TMEM126A, UBB, NIPA2, ZSWIM4, LIMK2, KIAA1671, PTTG1, TAC1, ZSWIM6, ARL2BP, MRPS18C, TPRKB, EIF4EBP2, PLPP6, SEC23A, SESN2, OSMR, ATXN7, MYT1, POLB, EPAS1, HSPB8, BEX1, PWWP3B, IQSEC2, SYNGAP1, FAM124A, POLR3K, NHS, DAP, TUSC3, CLUL1, MGST2, MRPL40, AP3S2, HCFC1, ITGAE, TNKS, BAIAP2, GET1, TMEM268, SLC31A1, ZNFX1, KGD4, KCNQ4, DYNLL1, NDUFB8, CASC3, DMAC1, NEDD8, C14orf119, CHURC1, SUV39H1, CCDC28A, MAPKBP1, HS6ST3, PIN4, RIC1, GREB1, SETD5, CRKL, MAPK1IP1L, DNAAF9, PSMA4, RIPPLY2, SREBF2, TNFSF10, METTL23, SLC9B2, ZNF609, PPCS, ZC3H11D, PABIR3, MORN2, SMIM26, KLHDC2, TET2, CARM1, PSMD14, AHCYL1, ENTPD5, DAPK1, HYDIN, ZNF90, CACNA1C, GOSR1, YES1, MYO7A, SLC9A1, TSHZ3, DCAF7, S1PR3, TRAPPC2, DCAKD, PTS, AMN1, NR3C2, DYNC1LI1, COG1, CBLL1, TNRC6B, POLR2K, TMEM9B, MAP2K3, BLOC1S1, PTPRE, CDK7, TASP1, ZBTB4, ABHD2, AK6, PTPN21, TRUB1, KIF24, SIPA1L1, SMIM18, SLC9A4, TCIM, SUPT6H, PER3, STAT3, IFTAP, DCPH1, SNRNP200, DCLRE1B, SRPRB, RXFP1, NNMT, TRMT10C, MON1B, DOP1B, WFS1, LPIN1, SMG7, LMTK2, RUBCN, UTP11, UMAD1, ARHGEF17, RPL35A, ATP5PO, DUT, TXNL4A, C2orf80, FUNDC1, AMER1, PCDHB2, RPL23, CHCHD1, NIPSNAP3A, SLCO3A1, PPEF1, TMEM44, CD163L1, MRPL27, NDUFV2, CHAC2, HIGD1B, SMYD2, CRTC1, TNS1, ZBTB16, CHD8, CS, KCNC1, SHISA6, PEAK1, B3GALNT1, ARPC3, ASXL2, CUX1, SUMO1, PRKCG, UBE2O, SHQ1, ARID1B, NAP1L2, OMA1, ACOT4, SIN3A, REXO2, FAM174A, MYL12B, ARNT, ABLIM1, TRAF6, HDAC4, TEAD1, FAM168A, EMC4, KDM2A, TM2D3, PHC1, SVBP, PHACTR3, SHANK2, RFWD3, RNF175, CALCOCO2, PDP2, FARP1, CISD1, NME1, GALNT11, CEP19, CDK12, ACVR2B, HSBP1, ARID5B, SORBS1, CISD2, AGO1, COQ3, SERTAD2, LRRK1, COX16, ID1, TTC7B, COX7A2, KLHL29, RAB7A, NDUFAF4, ZNF124, YLPM1, NFE2L1, OVGP1, TM9SF2, ATP5PD, LASP1NB, UBE2T, ZNF384, TLE3, NDUFB6, EMG1, SLITRK5, RAMAC, PDE4DIP, EFCAB14, SUSD6, NDUFS4, RGS2, GGCT, GAB2, SMG6, ACTB, ABCG2, SRRM4, MLF1, NMRK1, FAM216A, RPA3, SPECC1, BRPF3, RHEB, TAPBP, UBOX5, KATNIP, AP3M2, RPS27A, UAP1, CTTNBP2NL, SGCD, CHMP5, RCOR1, RNF8, PRRC2C, ARHGAP1, IRS1, DSCAML1, ZKSCAN2, ATXN1L, DPY30, MDH1, NDUFA12, SDF2, PABPC1, ATP5MJ, PRR3, BAG6, ASNSD1, ACTR10, PCDHB15, FOXJ2, RBX1, AGAP1, NCOA1, AGO2, KIAA1328, GLG1, HIKESHI, TBC1D20, MED1, MDC1, CACNB2, DHX33, MTMR1, UNC5A, ITFG1, SELENOH, GLRX3, F8, ATP5F1C, BSN, NOS1AP, C17orf75, CABLES2, TIMM17A, JAGN1, ANKFY1, PSMA1, NEUROD6, ZNF275, MMADHC, ATP11A, MAN2B2, LPCAT4, RAPGEF1, RPP40, GGH, GNPAT, FNBP1, ZNF185, H2AZ1, EIF4G1, UTP18, STK35, ZNF687, HSPB3, TMEM70, RGS4, PSMC6, DCTN3, ABCA2, TBC1D24, OSTN, CRISPLD2, SEMA6A, SIN3B, DAB1, TMEM108, STAU1, OAT, ST3GAL6, STAM, SEC24D, UBXN8, TBC1D2B, GALNT16, PSMF1, MICAL3, MAGEH1, GPC4, ACYP2, KIF5A, ABRACL, ATP23, SLC41A1, COX7A2L, TMEM63C, BCL11B, C3orf70, CC2D1A, MAGI2, TRMT112, GPATCH8, SELENON, FLNB, WNK2, BHLHE41, TMEM50B, LYSMD2, TYRP1, VBP1, IRS2, AP4S1, GATAD2B, CELSR3, PCDHB13, OCIAD2, GLIS3, DNAH2, SNAP29, ZFYVE26, MRPL33, NFAT5, IP6K1, NTPCR, MAPRE2, ATP6AP2, ZER1, LARP4B, RUNX2, CUX2, MRPL11, NDUFA8, HECW1, TXN, RFFL, GSE1, HACD1, SHISA9, RAB4A, KAT6A, EEF2K, MBD5, NDUFAF6, MMAA, PAK2, TCEAL7, ATP7B, MEGF11, CCT4, CWC15, NECAP1, GLRB, DPYSL3, BTBD10, PSMG2, CDIP1, TAF4, ZBTB5, FOXRED2, CSNK1G1, SP1, ELOC, RPL34, SLC25A23, ATP2B4, JAK3, COX6C, CHST11, FAM120C, PCDHB5, UBAP2L, SEC24B, DPM1, RFX4, NDUFB3, EP400, CSNK2A2, RGP1, CGN, TOMM5, STARD3NL, COX7B, HINT1, ASB8, NAF1, GALNTL5, GBF1, PPA1, C12orf76, POU6F1, POMP, LRIG2, EMSY, KCND3, CSMD1, RPS15A, KMT2A, GFPT2, RNF26, CCT2, VDAC3, MTX2, WIPF3, GRIN1, DCAF13, RAD54L2, VIP, MCTS1, ISOC1, GAS7, ADCY9, PIGBOS1, AHRR, PIP5K1A, PHACTR1, COMMD6, ZYX, COPS4, DDI2, HDAC8, KCNK1, EIF2S3, OAZ1, ARMCX1, ABCA3, BCL6, ADARB2, NUP214, FKBP4, MED12, BOLA3, BOC, POLE4, WBP11, DTNA, TMEM14B, PER2, PGRMC1, NDUFAB1, CYB5R5, SH3PXD2A, TM2D1, WDR59, IKZF4, OCIAD1, SERPINB9, FZD4, TSTD1, DGUOK, RFT1, ARSB, TRAPPC2B, MRPS28, GHITM, CIT, YRDC, NPY5R, SLC24A4, GON7, LRRN3, WHAMM, NEFM, SERP2, SF3B6, COA6, ZC3H12B, COPS9, CHSY1, ABL1, SH3RF2, COXFA4, KDELR1, ZFAND3, ZC3HAV1, TRMT10B, DRC3, ATP5PB, CTNND2, MYLIP, NARS2, CD99, WNK1, SLC44A2, MTSS1, FOXN3, ATP5PF, FKBP11, SMARCD1, VDAC1, FUNDC2, RASA3, UBE2H, PJA1, NRP2, MRPL1, EPB41L1, PRKCA, SYNM, ZNF319, DIRAS2, BLTP3A, MRPS33, ZNF32, GLB1L2, CFAP36, UQCRB, GABARAPL1, BEX5, SNRPE, SGSH, RBFOX3, DPY19L3, DIP2B, MRPL32, CDHR1, FGD1, MRPL39, CACNA1A, SLC35F6, TNFRSF21, FBXO9, MITD1, BORCS8, MIDEAS, TIMP2, SMIM11, MRPS7, SCG5, SAP130, PATL1, NUP62, PPA2, MRAP2, CEP15, ACP1

Column: pbio.3001688.s018.xlsx-fNP_12_24RC-2000-2021_QIAGEN
Genes (2293): PRDX4, ETFA, PRXL2B, OSBPL1A, CAMLG, TRIM28, SLC6A8, IQGAP2, XDH, MSTN, ANKDD1A, ZNF324, UBR5, SRSF10, H2BC12, TECPR1, RIOK3, PTP4A3, EML1, PPM1M, RNFT2, MRPL32, ARNT, DPP4, CPNE8, EMID1, SLC35F1, CLSTN3, HNRNPH1, FKTN, MRPL3, PROM1, PGM5, EBLN2, PHF6, MTA3, PAQR3, RAB11FIP5, BRF2, SPINDOC, TNIP1, NEO1, NDUFB8, GSTZ1, CAMSAP1, SLC2A4RG, TSTD1, PAQR6, LEMD2, TMEM132C, DUSP3, B3GAT3, GPR161, CMTM5, TESK1, ZNF266, MAIP1, DHPS, ACD, PGF, ATP13A4, PHC2, AMPD3, SYT5, COL15A1, CDCA5, PABPC1, MAX, ARHGEF26, PRMT3, GET4, AXIN1, WFDC1, MRPL23, POP5, ORC3, ZNF665, HDAC8, ARHGAP5, SST, LRPAP1, SYNJ2, FOSL2, ILRUN, PPP1R37, PHB2, PCK2, HDGF, PALS1, NDUFB9, OTOF, TCF3, PTPRE, KDELR3, FGF7, SGSM3, BCL2L13, STK38L, NFE2L1, BAX, PROK1, TMEM132E, GOLGA3, USP13, MT2A, SYNM, FAM13A, FLCN, ZNF524, HK2, PA2G4, LIMS1, CTSV, MAL, RNF144A, MGRN1, CCDC39, POLR1H, RELA, RAB33B, ZFP37, ZNF529, CTDP1, NEBL, PTPRT, WT1, TNK2, LPAR6, ACOT11, FAR2, PCYOX1, ZNF684, RASL10A, CCNL2, ARRB2, PHLDA1, LYSET, SOWAHC, NNMT, ELANE, PTGFR, HTR5A, GPSM1, H1-10, RNF17, ABHD17C, PNKD, CREB5, BRD3OS, DUSP26, PER1, CCDC167, PEMT, PCDHB3, ITGB8, NUDT22, PTPRK, ZNF543, KNOP1, C3, TRIM13, CAPRIN1, SH3PXD2A, LIF, PLCE1, PELI3, USP44, BRSK2, NUP62, SLC2A1, BCKDHA, GNG11, ANXA1, SMAP2, SELPLG, THEM6, PTK2B, CRH, MMP24, ALOX5, NQO2, PECR, LRRC4B, PIM1, ZBTB22, EFCAB14, MFN2, BLNK, SOX2, QSOX2, HHAT, HELQ, CASP9, IL10RB, SOCS4, SHQ1, PLIN3, ASB13, UBE2E3, VSTM2L, CYB561, DGAT2, CYSLTR2, DLG3, HINFP, ACSL5, SIGIRR, KDELR1, LONP1, TRA2A, PDK4, FGR, SLC25A44, PCSK2, CAPZB, USP11, SPIN4, KIF5B, RAD51D, RPSA, DHRSX, TRIM11, ELAPOR1, SCARA3, UBE2L6, P2RX6, CHCHD10, DDAH1, RASEF, BCAT2, ENDOU, PTAFR, RSPRY1, GPS2, ARRB1, PGGHG, TUBA8, LAT2, HAUS3, SIAH3, VIP, ABCC9, CRTC1, GATAD2A, GET1, CPLX1, SLC16A2, MEF2D, FDXR, LRIG2, RIMKLA, RAP1A, SLC25A30, RTF1, NEU4, BOD1, SQSTM1, L3MBTL2, BHLHA15, CDON, CSMD2, TMTC1, SLC30A7, CYCS, NOC3L, NIPSNAP3B, DUSP2, FANCL, SLC26A11, HOMER1, ABCA3, PRSS3, FNIP1, HERC2, NECTIN2, FHOD1, METAP1D, PLEKHA6, FGF2, SLC18B1, SEC24C, ECHDC2, UBL3, DPP7, IGL, LUM, SDHAF3, SPARC, BANK1, GBA2, CHMP3, DDI2, UTP14A, TLE5, SGMS1, PDE1B, LAMB3, SAMHD1, CLK3, TMEM230, CLMN, VSTM2B, ZFP28, CSNK1E, OPRL1, OSBPL3, SPSB1, ELL2, TMEM259, TMEM187, GPRC5B, STK35, PLCL1, JRK, TCN2, MAP1LC3A, EIF2AK2, SLC40A1, TRIM24, B4GALNT1, PLGRKT, TBKBP1, TRIM9, KCNF1, CLSPN, SLBP, TCF7, SKIL, ESYT2, ADIPOR1, ZNF215, DNMT3A, ITFG2, HMG20B, YPEL3, YWHAE, IPO9, SMARCA4, ANGPTL1, ANKRD37, PRMT7, YIPF5, SORBS2, MRPL33, GNAZ, MAP4K2, PPDPF, OPTN, BCAS3, RIMS3, ADPRHL1, TSPAN17, ARAF, STK4, SOX8, SUCO, ZNF777, SPG21, KCNA5, CACNA1D, TNFRSF13C, UGP2, CPLANE2, PTPN3, TUBA1C, RARS1, FKBP11, FZD5, A2M, TGFBR3, EHD2, NEU3, TMEM54, OGDHL, FOXA2, PSMD11, COLGALT2, BLOC1S3, ULBP1, SHB, EGLN2, TCEA2, ELK3, TACC2, PATZ1, MTG1, RETNLB, CACNG8, AKAP1, DCAF5, CAMKK2, BCL2L11, NEUROD6, DPY30, AGO1, EXTL2, TSC22D1, SPIRE2, SOX4, AIFM2, PPP1R16A, MRNIP, GSK3A, GNG3, PHKA2, SIK3, PNKP, TBC1D2, RAB30, GAREM2, RILP, GSE1, SDF4, TSHZ3, STK26, ZNF432, VLDLR, ZNF689, KMT5C, TTK, PIM2, GRPEL2, DCAF10, APEX1, NR3C2, KCNJ4, ZNHIT2, IFT43, SLC18A2, ZNF410, FFAR1, POU2F1, TFPI, C9orf85, NUCB1, UCHL1, CCDC117, SAG, MPPED2, NGB, FRAT1, TRIM7, KLHL13, LRFN4, TAX1BP3, ZNF540, GPHN, INTS11, ABCG1, SPINT2, SECISBP2L, ADARB2, HAS1, F2R, CCN2, TMEM231, FAM110B, ITGB1, SKAP2, IFNGR2, RBL2, GFRA2, DBP, LRRC34, NRIP1, TNFSF18, CEP57L1, CBX6, BBC3, CTIF, IRAK3, NECAB3, CIAO3, HAUS6, LANCL1, CRHR1, DUSP6, CCT3, HTR3B, FNBP1, HILPDA, COPG1, XRCC3, RAB40B, USF2, ITSN1, ZBTB25, PPP1R1B, DNMT3B, BHLHE40, CAMK2A, SOX10, DIMT1, TAF8, PPP1R15A, HTRA1, IL17RA, AGT, EFNA3, TRIM26, SFXN4, RELL2, PPIC, SGK1, ZNF676, CD99L2, DOCK4, RASGRP2, MRPL38, RMC1, MITD1, SOWAHB, CNIH3, USP4, DRD2, NFATC4, KCNJ12, PTPRB, CDC42EP1, GXYLT1, STXBP3, KLHL18, ZFYVE27, NDUFV1, SNX29, VSIR, FERMT2, VPS16, GRIN2C, SSPN, FGF1, ABL1, FBLN5, PLA2G7, RPP25, EGR1, EMX1, XYLT2, CTSG, WBP11, SMAD3, ATOX1, U2AF1L4, DR1, CHCHD4, CD109, BANP, PKD2L1, ARHGEF9, POR, SRP68, RETREG2, ABCC12, RORB, RAPH1, ARK2N, APBB2, COG3, PEG10, F12, C1QL1, STXBP6, ADCY9, ANTXR2, PCDHB2, NOL3, ZNF597, SOX6, HECTD2, TFEB, HPS6, SHCBP1, H2BC5, CDS2, CTNNAL1, AIRIM, WDTC1, CD2AP, SCN4B, SLCO3A1, NFYC, RHOC, DCTN2, ORAI2, RFT1, TF, TRAP1, SPECC1L, ZNF446, SERPINA3, NAT10, OTULINL, TMCO6, GNAI3, DDB1, PLEKHH1, KCNJ11, MUS81, IL24, BHLHE41, GRB2, CTSH, POLR2A, CELF1, ACTG1, KCTD8, CXorf38, LRRN2, PLEKHF1, SETD1B, H2AX, VIPAS39, TINAGL1, MASP2, RAB5B, SLC25A25, RCCD1, RPA1, ATR, CTXN2, PYGM, SLC27A3, FLNC, ZNF681, LARP1, RGS2, CALCOCO2, TKT, CTU1, HTR1A, MAN2B2, IL11RA, BAIAP3, CAVIN3, PTPRO, GNG5, PTPN21, SCAMP5, SLC17A7, BANF1, WDR86, COMT, INSYN2A, YDJC, GP6, CYP4X1, FNTA, CACNA1I, C8orf48, DDX3X, RPP38, CDK19, ABTB2, CECR2, KLF15, GLE1, ARHGEF11, H1-1, LGI3, IGF2R, RPS6KA4, PAX6, INAFM2, UNC13A, LY6E, DPM2, MLX, RTN4, DPH1, PHF2, SLC35F6, EVA1C, KIAA0319L, PHF13, PTH, ZBTB21, SIGLEC9, DHX37, CARM1, GADD45G, GPR107, GDAP1L1, LRRC4C, FAXDC2, GPR37L1, TNNT2, SLC38A6, MED30, ATP8A2, LMBRD1, AP5Z1, RDH12, SIRT2, P4HTM, SLC35F2, SLC15A4, DDX28, STRN, HNRNPUL1, DNAAF2, NIPSNAP3A, CCDC137, MAG, ASB2, AFF2, PPP2CB, CRIP2, NPLOC4, ARHGAP1, SFT2D1, SEL1L3, TMEM115, RHOG, TOX4, SLC12A4, TTYH2, IFT122, ANKS6, P2RY13, RTL1, EIF4ENIF1, SLC35D4, TNRC6A, LRP10, PLPP4, COX7A1, HOXB9, RASA3, MMD2, RASGRF2, RAB40C, TBC1D24, ATL3, TWSG1, CBX8, NISCH, PPP1R13B, DHX58, ADAMTS17, HNRNPH3, TTPAL, PPP1R12C, SNAI1, PRKAR1B, LIPE, NRXN3, BMAL1, MOB3B, MAP3K3, NAGK, CNDP2, ADAMTSL2, ABHD2, SNAPC2, SH3BP1, ZNF485, CDC37, YIF1A, ATXN1, DPP6, IFRD2, PFKP, MTHFD1L, WNT3, INPP5B, GLI3, SLC6A17, KLHL17, HPS1, NIPAL3, ELP5, ARSG, TTLL7, PCYT1B, ARB2A, PKM, MEIS1, LAMP1, PROX1, C8orf34, ATP10B, PER2, INPP5A, HDHD3, IFT25, CBX4, SLA, MYSM1, SURF4, SLIT3, SUV39H1, SNCAIP, ZAP70, GPR143, CHID1, RIF1, SUPT6H, ARAP1, TRMT13, EMILIN3, MICALL1, ODAD3, SPOPL, COL5A3, POLI, FKBP5, DET1, ISYNA1, TMEM101, DDR1, THOC6, FAM222A, XAF1, IGBP1, QKI, RASGEF1B, KIF1A, CRY2, TGFBR2, NHLRC2, DCN, CCNG2, SHMT1, PMP2, AKIRIN2, CD55, BRCA2, TGFBI, FPR1, SLC25A26, LRRN3, CRY1, PRKN, PEBP1, STAT5A, SLC27A4, ELK4, PPARGC1A, EFHD1, OTUB2, IVD, SHTN1, KCNK2, CRYAB, H2BC15, SVBP, CUL1, SHD, UBAP2L, MRPL41, IKZF4, DPF1, MSRA, DPYSL2, METTL8, ZNF445, TMEM74B, C4orf36, GNAL, ZNF571, GLIPR1L2, LIMS2, KRT222, PDZD7, AMIGO1, DENND6A, MAPK8IP2, ZNF124, KRCC1, ZNF23, MICU1, ZNFX1, SEC14L1, FAM107B, PRKG1, EMCN, FOXL2, CSNK2A1, MTMR11, MKS1, OPHN1, EHD3, SYNGR1, FRMPD4, TENT4A, CR1, NPHS2, LRTOMT, ID3, SGSH, NUDT15, CTSK, PEX26, THBS4, SLITRK1, CHST9, SEC24A, MARK1, PUSL1, MAP3K11, GPX4, VPS25, GRHL1, RBBP5, FKRP, SCYL3, TNR, TMEM266, HSD17B14, USP22, SALL1, MLST8, P2RY1, GORASP1, CARNS1, RLBP1, PUM1, DLG1, PRKD3, TMEM164, TNPO1, RPL31, ABITRAM, SYNGR3, UBE2S, HSH2D, PIGM, ACTR1A, KANSL3, NFKBIA, B3GNT5, MFSD11, MGST2, TBPL1, ACAA2, TIGD4, MAP2K7, SLC4A7, ETV5, PABIR3, ADGRE5, ATF1, CD22, GALNT10, MATCAP2, SMOC1, FGF17, MED22, EPHX2, PDGFA, CDC73, IP6K1, RPS12, LAMB2, COPS7A, FASLG, CDKL5, CALR, RHEBL1, CMKLR1, IL6ST, FSIP1, IFFO1, YBX3, ZNF449, BAG2, PLPBP, TOLLIP, DOLK, NFE2L3, FAM124A, SNRNP200, TMEM106B, TMEM209, FGL2, TCHP, PDGFRB, PLD6, TP53INP1, OSBPL11, WDR83OS, TGFB2, HPSE, TMED10, ANAPC10, CHPF, GID4, SPPL2A, SIRT7, ANKRD13D, MUC20, MBL2, FJX1, ZBTB6, DNASE1L1, SNAP23, LGI4, PALM, FADS3, CTBP1, SAFB, LNX2, MC4R, MAGOH, ZFP90, CIART, ABLIM2, KCTD3, CXCR3, TMEM198, PSMD3, TRIM16, SLC25A38, CBFB, KCNS2, TMEM186, SPCS2, NR3C1, RHBDL3, TRAPPC14, EARS2, PHIP, PHB1, MAP3K2, ADA, C11orf68, DUSP4, ACVR2B, LRRC45, GTF3A, LIX1, ATP5MC2, SSBP3, FBLN2, SEMA6D, CAPN5, STAM, CHSY1, FAAH, GTF2H2C, PPP2R2A, ANKRD55, RBM4B, LRRC10B, NSF, BMP3, RECQL4, KIFC3, POLH, UNC5C, YOD1, ILF3, DALRD3, EZR, RRM2B, RXRA, LCNL1, RPA3, RAF1, HVCN1, PREX1, TNRC6C, CCAR2, CASP8, ANGPTL2, UNC93B1, CDC14A, SELENOI, AGPAT2, INF2, WDR59, ITGB4, FBXL19, PLEKHM2, PRADC1, SNRNP27, SDHAF2, ZNF500, KLHL9, WFS1, PRR18, SFXN3, TNFRSF11A, LAMC2, IL17RC, PHF21B, QPRT, SEMA4C, CADM2, ZNF300, NGEF, MYRF, SMARCE1, DNAJC28, DCAF4, SIGLEC7, DSCAM, HCCS, LYPD1, VAMP1, ADCYAP1R1, NELL2, UBL5, METTL23, SERPINC1, MAF1, LDLRAD4, LMBR1L, HINT2, MXD4, PLCXD2, ECE1, PLEKHG4, TRIM52, GPX7, HUS1, POLR3G, SHOC2, ADAM17, CTDNEP1, NTSR2, ANXA11, ZNF282, RAB11FIP4, GPN2, COPS4, SIT1, DGCR2, ANKRA2, IFITM1, ASPNAT, RTN4IP1, IFITM3, TARDBP, GTF2F1, RAD23A, FBXO2, SP4, LDB1, IGSF11, ST3GAL3, OPRK1, OPN3, WDR90, KIAA2013, NMUR1, TMEM11, AARS1, TBL1XR1, CACNA1F, NCAPH2, VPS51, EXTL3, NLK, PPP1R3F, VASN, NMNAT1, GLRA2, SERPINA5, ZNF707, KISS1, KDELR2, ATP10A, PFDN1, AHCY, OVGP1, LATS2, ARHGAP11A, EIF2A, UBE2E1, FOLH1, ELAPOR2, TBC1D20, MTSS2, NRBP1, TRIM23, LRP3, TLCD4, RARB, GAST, JARID2, TMPRSS5, ANKRD36B, ZNF552, PLAAT5, MCRIP2, ZNF213, FGF4, KIAA1328, RGS11, SYNPR, NDRG1, TFAP4, ABHD14A, ZNF654, PER3, TMBIM1, BSG, VMAC, PDCD6IP, ZBTB47, ARG1, KDM2B, HS6ST3, DNPEP, TRPS1, GAPDH, FTH1, GNRH1, LYPLA1, FANCE, UBE2J2, FBXL15, MED11, RGS5, MICALL2, GPR12, SEMA3A, SMIM18, ZFYVE16, NAMPT, USP30, NUDT19, ERBB2, KCNIP3, ATP6AP1, MIGA2, PMS1, NT5DC3, RHBDL1, GNA11, EEPD1, LINGO1, SESTD1, COL5A2, YLPM1, RPS26, XKR9, STARD10, SESN3, TUT1, NSG1, DGKD, THSD4, COL12A1, BCL7B, CABLES1, LRRC41, LTBP1, ZDHHC1, SHFL, PTPRM, TANK, ARK2C, HSF4, ATE1, MAGED1, PRR3, FKBP14, FSTL3, TMEM123, TUBA4A, H2BC13, RPL22L1, MT1E, SLC22A3, FTL, BCAM, ZNF512B, GDI1, RGS16, FRMD4A, XRCC1, C1orf198, MRPL14, MRPL20, NSUN4, PHYHIP, AKR1C3, OTUD3, ZBTB43, UGT1A1, C5, SPOP, TMEM33, HIF1AN, RBM10, GPR85, KREMEN1, ABCA9, ENTR1, SEL1L, IRAK1, ARMC5, PPP1R9B, TENM2, NUDT16, RNF217, JUP, CCL20, PTPN5, FBXO46, GON7, SH3RF2, LYVE1, HNRNPA2B1, CAMK1G, SIDT2, MAEA, NTNG1, CCL3L1, WBP2NL, IGSF21, GAS7, ONECUT1, TJP1, RPS3A, ZNF662, NPL, NPRL2, STS, ZDHHC22, PROKR1, ITGA10, SHISA4, CDK5R1, FAM241A, SEC61A1, LAMTOR2, MYOC, CDK4, MYLK, MYOD1, LFNG, CD247, PRKCSH, TCIRG1, NPHS1, TFDP1, CACNA2D1, RBP4, PPP4R4, AVP, ZDHHC9, HRH3, TMEM132A, GSTO1, ARMC7, ERP29, ZNF641, PSPH, AIDA, ACOX2, CNTN2, ERF, PSAP, PTBP3, FBXO30, DCTN4, SCRIB, DVL2, RTN2, PPP1R13L, PHYHIPL, GFPT1, ATPSCKMT, RBM42, PSMB11, LRRC23, NRBF2, PASK, SMNDC1, STK11, LPIN3, KLHDC8A, NAXD, CBLC, SNRPG, GRM5, RPS15A, IFITM10, DCAF15, DVL1, HIGD1B, ZNF518A, THRSP, SANBR, VRK3, GFER, UBE2I, APPL1, QTRT1, ASCC2, PPIP5K1, BAG6, NAB2, SLC25A5, ZNF319, IRAG1, SUB1, NKAP, SEC61B, FGD1, RNF220, VWDE, OGA, SLITRK3, NMT1, NIPAL2, ADCY1, PAQR9, EVC, SYN2, TAX1BP1, RNF20, NCK2, CATSPERT, ANKRD35, ATP6V0D1, WARS1, MEGF9, PRUNE2, GINM1, MCM5, FOXJ2, WDR41, SORD, TMEM45A, SPTLC2, TCIM, ANKRD54, VPS13D, PAK6, TGFB3, MICU3, ZNF519, SRC, DBX2, POLD4, CUBN, DNAJB12, TTLL12, MASP1, ARPC1A, RGS19, CGA, IMP4, CDK16, KIF19, ZNF629, MAPK11, SIN3A, BIN1, KCNN1, VGF, CEP95, LIMCH1, PTPRG, COL20A1, GRIN1, MDK, SNX15, PCSK7, SOAT1, KCNQ3, BRAT1, OAF, IL33, HELZ2, AGRP, GBGT1, RHOBTB2, FMR1, ZNF582, COL4A2, NR4A3, SVIL, ITPRID2, B3GALT6, ABCG2, GPC4, CHEK2, CX3CL1, NMB, FAM219B, DSCAML1, TRO, IFT57, FGF8, MAOB, AMER1, OTOGL, FES, TAGLN2, TMEM63B, ATG4B, PIP5K1A, STARD8, KDSR, PTPRN, RPS2, HRH1, HAPLN2, MRPL27, VAV2, MIDN, CD79A, PCDHA11, GATAD2B, CHKA, CENATAC, UBQLN4, ARV1, SUCNR1, CREM, ASTN1, RSRP1, RUNX3, TARBP2, AUP1, CWF19L1, GLB1L2, AGFG2, FBXL8, SETD7, TBC1D15, LYPD5, DIRAS2, ARTN, SPTLC3, MGAT3, SH2B1, KATNBL1, FNDC3B, TPGS2, MIF4GD, ZNF770, SNCB, SLC23A2, ATXN1L, ME1, SLC29A4, DNAJB2, TMEM97, ZBTB4, NTS, LYNX1, WDR25, SLCO4C1, HACD2, PHF10, NIN, MYT1, NPEPL1, SMOX, NPAS1, RIC8A, MCAT, TRPV4, MOB2, DUS1L, CAMK2G, SON, AUTS2, PNPO, RFK, PACRGL, GNAI2, LPA, DSCC1, MRPL36, RPS6KA1, CADM1, KCTD1, RTTN, RNF31, ZNF526, MICAL3, HEXA, DHRS4L2, PRRC1, DAB2, C1GALT1, NFIX, ZNF746, NMUR2, STON1, ZNF277, CYTH2, ACBD4, IGFBP1, MT1X, STX1A, IQCJ, TCF20, TAF1A, CISH, NSDHL, KIFC2, DUSP23, MRPL18, IFFO2, FBF1, RIMOC1, FRMD6, LIPT1, DLX4, WNT5A, NHLH2, PIP4P1, PDLIM4, HEATR6, ADAM10, NCDN, MSH2, STOML1, HCLS1, PRTG, PAK1, UBXN11, MCM6, ZMYM3, RSPO2, SCAF1, NUDCD3, SFRP1, PADI4, EDC4, RNF187, CARNMT1, PRMT9, MED29, PSEN2, DXO, BEST1, RAB13, CLEC11A, EDIL3, SLC35B2, MPST, FAM90A1, PLAG1, PLAAT3, PKN1, MUL1, RBM20, ZNF74, TNNI3K, BACE2, PDPR, HSD11B1, RBM45, DNAAF5, SPX, ZFAND2A, CNTNAP2, MYO18A, UBAP1, SLC46A1, TOP1, PRPF19, FAR1, AMOT, CEMIP2, PUS1, HS6ST1, HACD1, PSRC1, UNC5D, FBXO22, VAMP2, HGS, SNX18, PDE10A, GTF3C1, CDC14B, NUAK1, HSPA12B, TREX1, MCRS1, KDM2A, MPP1, PFN1, HYPK, MVP, PLXDC2, RGS6, ZNF32, CEBPD, MAN2A2, EDN3, HK1, GADD45B, MN1, NHERF2, IMPA2, MEMO1, RHOB, FHL2, GPR162, USP20, QTRT2, COX16, HSPG2, DYRK2, AJAP1, RNF145, C1S, RASSF3, CLOCK, KIF1B, TMED7, LIN28A, DHX16, P4HA2, AP4M1, URB1, ENPEP, SH3BP4, GUCY2D, SND1, ATOH8, SCD5, PLPP1, CRISPLD2, SPRED1, MAP4K1, CHST3, MMP14, RGS20, FBXO40, CDIP1, PI4KB, CMTM3, SVOP, SNX3, EEF1E1, SLC38A10, SH3BP5L, DRD5, PYY, FANCA, SLC38A5, SAA1, LTBR, ID1, LIFR, ZNF536, MYO5C, RAC2, PHKG2, RPL34, RBM25, GSTM1, APLNR, NDUFA3, SLC66A2, ADAT2, MEGF8, WTAP, PRKCQ, SLC26A2, HTT, HSPB8, TTC5, CHAC1, NR1D2, HDAC1, KIF1C, EFNB3, WRN, TSEN34, FAM219A, F2, UBE2O, DPPA3, BRD2, PPM1B, CCNF, CD44, VWC2L, SPACA9, ACIN1, ITGA2, APLP2, MTMR2, HEXIM1, CADM3, HOMER2, ITM2B, ZNF677, PRDM1, CKB, CLK1, TRIM54, RALA, DNM1, LPIN1, R3HDM4, TAC3, CD163L1, RGS4, SYN3, ZSWIM8, PRL, SHARPIN, KDM3B, MTHFS, CRISPLD1, MYH14, OCA2, LMTK3, ZFAND2B, PDE4D, NOS1AP, ACSS1, SV2A, SP110, CLK4, NSD2, SDHAF4, VEGFA, CSNK2B, PDK2, TIPE1, MIEF2, RPP21, LBH, SLC34A1, USP2, TEF, HS3ST5, RIN1, GALT, KBTBD3, PARVA, RNF19A, PCDHGC5, CYSLTR1, CGN, SLC37A4, FGD4, FBN1, ZNF696, CFL1, ATRN, MAP6D1, UBN1, C19orf47, LRFN5, MGST1, TSHB, TRAF1, NSMCE1, SGCB, RUNDC1, ASIC1, FGF12, PCDH1, F8, MYF6, NTN4, ATP11B, MED10, IL4R, TRMT1, MAGEH1, MYO9B, CLIP2, NUP42, GABBR2, CACFD1, TUBB3, TAF1B, SMYD5, SLC44A2, ABCB6, ARL8A, SLC13A5, SPRY4, PSD4, AP2S1, TOM1, TRIB2, LY9, TIGD5, COPE, ITIH2, HYDIN, HDHD5, FASTK, GPAT3, ACACB, FAM161B, ITPKB, MTTP, SGO2, SLC48A1, TARS2, SEMA6A, TLE3, TMEM107, DTX3, FILIP1, THOC5, MSN, GABRD, KALRN, DMAC2, DIP2C, CST3, PLEKHF2, GEM, AGTRAP, DMAC2L, ADM2, ITPK1, SYPL1, SIRT6, LGALS3BP, MELK, UQCC5, INSR, SF3B3, APC2, GOLGA2, DGCR8, RGP1, TMEM108, RPN2, TMEM151A, OSBP, ELAC2, EML3, AMBP, PTRH2, KIF26A, EPS8L2, ELFN2, CDC42EP2, PNPLA2, TYMP, ODC1, KCTD10, STX16, SLX4, IL18BP, ITGAV, GRM1, LIN37, KIF3C, GAREM1, SRGAP3, CHST15, NPNT, EGR3, SCPEP1, ZBTB33, CCL13, AK4, TSPAN9, GAB1, ATOSA, BACE1, MRPL44, PTH1R, COL9A1, ZNRF2, CNN3, UGGT2, TMEM268, PHLDB2, RPL10, C14orf119, NKTR, ZDHHC23, USP35, GK5, NLN, ADGRG6, TANGO2, ZBTB16, ST3GAL4, FOXO3, TNFRSF14, JAG1, RPUSD3, PMPCA, ME3, AREG, ZBTB44, MED14, PLCH1, ZNF844, RFX3, SIPA1, EIF4G1, CERK, PPAN, BAP1, TVP23C, MIDEAS, PXN, NEUROD1, SPECC1, MZF1, VAT1L, CEP170, PON2, PC, SNX21, FAM91A1, DISP3, CCKBR, ZP3, PACS1, AQP4, MANF, KIAA0513, H4C11, KRT14, CHRNB2, RDH13, ANP32E, PRDX2, RNF40, NDUFAF7, ARHGEF6, SOCS6, DEGS2, SUMO3, SNRNP70, NUP85, CD46, MROH7, WASL, SPOUT1, SEC61G, TSC22D4, PNMA8B, MEGF6, NCOA1, SFN, IGF2, MTMR1, VPS28, CCDC144A, ZFP14, PSMC3, EHD4, MRPL34, ATXN7, ARHGEF10L, GALNT13, USP51, MAPKAPK2, CENPI, FKBP8, SUSD1, ZNF317, PLIN2, VPS53, CCDC28B, BTRC, KLHL35, COL1A2, DOT1L, DCUN1D4, FAS, OXGR1, DUS3L, SRD5A3, NCR1, RBAK, SPOCK2, NELFB, COMMD4, SYNE3, ANKH, AKT1S1, MDGA1, FBXO44, VKORC1, L3HYPDH, TMPRSS4, HECW2, CARMIL2, NCAM1, CHST1, CACYBP, NAA10, ARHGAP31, IMPG1, SLC41A3, GNAQ, NDOR1, EFHD2, PGM2, CDH20, TNS1, CYGB, KLHL21, CERS2, SPOCK1, LDLRAP1, VPS52, ATP23, H6PD, GDPGP1, TXN2, WDR81, ZC3H12C, SLC25A16, CSDC2, SIGMAR1, INSIG2, TMEM86A, VASP, HAP1, PCGF3, ARG2, ZNF687, BMP10, IGLON5, LSM1, TPST2, SDF2, SRRM4, ECE2, SUN2, CCL4, COX5B, PAQR7, PEAK1, PAK2, EMX2, SRP14, CSF2RA, PEF1, ENTREP1, HMGA1, ALB, PDLIM2, FOXRED2, CTCF, TMEM250, HIPK4, YWHAH, TNFRSF6B, UIMC1, CXCL10, SLC24A1, HYOU1, SELENOW, TXNRD2, ATP5PF, UCK1, UPF1, ZBTB48, CLPP, UBE2D4, SMG6, CLSTN2, REEP2, EI24, RCHY1, PDPN, PTP4A1, TAF4, EIF2B2, UBOX5, INTS2, ZNF652, POLR2E, ORAI1, SH3GLB1, AARS2, ATP9A, POLD2, CPEB2, GPR160, PDP2, GCK, ZNF260, OXNAD1, TGFB1, PPP2R5B, MOB1B, PNP, NPAS2, RBM43, C18orf21, COTL1, LRSAM1, SPTBN1, PHLDB1, SMYD2, NOC4L, PHF1, B3GNT9, PDGFB, MARCKSL1, DNAJC5, KIRREL1, NFASC, ABCA10, PISD, ALDOA, MAPRE3, SPTAN1, HOXD10, ATG16L1, MBNL1, SLC2A11, MTSS1, CDK5, LIMK2, PLEKHA3, FBXO32, TESPA1, ATAD3A, SGCE, MLH1, HNMT, SNRPA, CUEDC1, PEX5L, CILK1, PTPRU, RANGAP1, MAZ, PLEKHG3, FRS2, SMDT1, VWA1, VPS37A, RNF123, PCDHB7, SSU72, RAB3IP, ENAH, NUPR1, MTFR1, SMARCC2, PRR7, LDB3, RHCG, ABHD17A, SPON2, ARMC2, DDX51, RMND5B, IDI1, SCN8A, NOP53, RBMS1, PTGES2, TRB, WDR45, SNPH, MAP7, COMMD6, B4GALT1, SAMD4A, ACTB, KIF13A, CNPY2, TGM2, PHOSPHO2, PANK4, SLC6A12, B4GALNT4, ST6GAL1, GNG12, DYNLT5, DHRS12, MPV17L2, NKX3-1, CELF5, ARRDC4, IGFBP4, STARD9, PSMC5, DPYSL3, CA5B, DDB2, VARS2, ESS2, TAGAP, BSPRY, ACVR1B, PHF19, GPRC6A
